Gene lists read by software from the paper's tables and supplementary files (Rummagene). Names were converted to human gene symbols, whatever the organism studied; row order is not kept.

Genes (10): CD82 CRYBG1 DENND2B KLF6 MMP11 RECK SDCBP ST13 ST14 ST7
Column: v1.xml-Table_1-Test_substance; Table_1.DOCX-1-Test_substance

Paper: PMC13572244
